Paper: PMC8149867
Source: Rummagene, which extracts columns of genes from supplementary tables. Genes are given as human symbols even where the study used another organism, and not in the table's order.

Column: 41419_2021_3834_MOESM11_ESM.docx-0-Gene_Symbol
Caption: (fold change <0.3 and P < 0.05) in glioma tissues (Fig. 1A and Table **S4**)  Table S4
Genes (9): MTO1, ZMYND11, ITCH, SMARCA5, SFMBT2, KLHL24, CLTC, SATB1, SLC7A6

Column: 41419_2021_3834_MOESM12_ESM.docx-0-Candidate_mRNAs
Caption: Through bioinformatics analysis, 29 genes were screened for further validation (Fig. 5A and Table **S5**)  Table S5
Genes (29): API5, KIAA1549, HIPK3, ASXL2, CDK14, ALG9, GFPT1, ALG8, DPY19L3, ROCK1, ZNF644, AKAP1, ATP6V0E1, RBBP9, CELF2, LYPD6, AKAP12, PRKD1, UBE2D1, ZNF280C, COL12A1, RBPMS, SERTM1, NRXN3, ANKH, CAMTA1, CLTC, LEMD3, U2SURP
